Gene lists read by software from the paper's tables and supplementary files (Rummagene). Names were converted to human gene symbols, whatever the organism studied; row order is not kept.

Genes (8): ARAP1, CCDC121, MOGAT2, NFAT5, PCSK9, TRERF1, USP24, UVRAG
Column: 41421_2020_239_MOESM2_ESM.xlsx-S12-Unnamed_13
Caption: on 632 stool samples to an average of 8.57 ± 2.21 GB (Supplementary Fig. **S1**)  Supplementary Tables

Genes (9): ARAP1, GPN1, NFAT5, PCSK9, RBM20, STARD10, TRERF1, USP24, UVRAG
Column: 41421_2020_239_MOESM2_ESM.xlsx-S12-Unnamed_14
Caption: on 632 stool samples to an average of 8.57 ± 2.21 GB (Supplementary Fig. **S1**)  Supplementary Tables

Genes (36): ACAA1, ACADM, C3orf85, CABP1, CCDC177, CSRP3, DCAF7, DCTPP1, DGAT2, DHODH, DRC1, DYNLL1, DYRK1A, EPHA7, HBQ1, IQGAP1, LIG1, LILRA5, LMOD1, NDOR1, NR4A3, PCDHA6, PPP1R8, PRXL2C, PTGFRN, RALBP1, SELENOI, SPCS3, SWT1, TDP2, TIAM2, TIMCC, TMEM43, TTF2, ZGRF1, ZNF747
Column: 41421_2020_239_MOESM2_ESM.xlsx-S14-Unnamed_2
Caption: on 632 stool samples to an average of 8.57 ± 2.21 GB (Supplementary Fig. **S1**)  Supplementary Tables

Paper: PMC7873036
